Paper: PMC8367195
Gene lists read by software from the paper's tables and supplementary files (Rummagene). Names were converted to human gene symbols, whatever the organism studied; row order is not kept.

Column: mmc2.pdf-2-S11
Caption: Supplementary appendix 2
Genes (8): RPS13, RPS15, RPS16, RPS17, RPS18, RPS19, RPS20, RPS21

Column: mmc2.pdf-3-S23
Caption: Supplementary appendix 2
Genes (8): FAU, HTR1E, RPS24, RPS25, RPS26, RPS27, RPS28, RPS29
